Paper: PMC8893116
Source: Rummagene, which extracts columns of genes from supplementary tables. Genes are given as human symbols even where the study used another organism, and not in the table's order.

Column: JCE-31-214.nxml--Gene
Caption: in two siblings with MMD. The echocardiographic measurements of each patient are given in **Table 2**  Echocardiographic measurements of each patient with congenital myopathyDNM2BIN1-MYF6MTM1RYR1ACTA1TPM3
Genes (7): MYF6 ACTA1 RYR1 TPM3 BIN1 MTM1 DNM2
